Paper: PMC6604381
Gene lists read by software from the paper's tables and supplementary files (Rummagene). Names were converted to human gene symbols, whatever the organism studied; row order is not kept.

Column: 12864_2019_5851_MOESM9_ESM.docx-0-Unnamed_0; 12864_2019_5851_MOESM9_ESM.docx-1-Unnamed_0
Caption: The nine genes were not significantly affected by parity or lactation period (Additional file **9**)  Analysis of covariables, parity and lactation period, for true nine DEGs of Holstein cow's data. (DOCX 18 kb)
Genes (8): SLC4A1, SPTSSB, HNRNPL, TOX4, KALRN, NLN, NOS3, PMCH

Column: 12864_2019_Article_5851.nxml--Unnamed_0
Caption: confirm whether the 12 tentative genes were true DEGs. Among the 12 genes, nine (TOX**4**)  Significant genes in all methods of Holstein milk data. Gene lists of Holstein milk data siginificant in nominal 0.005 significant level for all methods (BALLI, DESeq2, edgeR, LLI, and voom) and their p values (FDRs) are providedSPTSSBNOS3FXYD3SPESP1CHST1LEPREL1JUBMIAC4BPACLDN6PALMDKLK12
Genes (12): C4BPA, CLDN6, SPTSSB, PALMD, KLK12, FXYD3, AJUBA, SPESP1, CHST1, P3H2, MIA, NOS3
